Paper: PMC9909892
Gene lists read by software from the paper's tables and supplementary files (Rummagene). Names were converted to human gene symbols, whatever the organism studied; row order is not kept.

Column: 40170_2023_304_MOESM1_ESM.xlsx-Blad1-ensg
Caption: We also performed this range of experiments with the MDA-MB-23**1**  Additional file 1: Figure S1. No difference in OCR or ECAR was detected between the WT and TAM-R cells or with acute tamoxifen treatment
Genes (108): ISG15, GSR, ZDHHC18, BLOC1S4, CBR1, TALDO1, SCARB1, TIA1, ABCC3, GPX4, LRBA, PDPK1, ACOX1, ALAS1, POP4, SLC3A2, EDC3, PCYOX1, BDKRB2, ABCC1, UACA, NFE2L2, C2CD2, SH3PXD2A, EPHX1, AIFM2, GLUD1, ALOX5, TFPI, SPSB1, ABCG2, TBL1XR1, PTPRK, IL17RC, WWOX, ADH5, CYP1B1, SCD, GCLM, SLC66A1, PRDX1, MYH10, PCM1, SLC7A11, GSTK1, PNISR, HNRNPU, CAMKK1, IDH1, GOLT1B, SOD1, TACC1, NQO1, MGST1, DHRS3, S100A9, PTGES, PPFIBP2, ASF1A, G6PD, RRBP1, ATP6V0A4, SFMBT2, PDCD4, CAT, RRAGD, GPX8, ACOXL, TSKU, TASOR, FDXR, COBLL1, MAP2, IVNS1ABP, TMEM70, AKT1, UPK3B, UBQLN1, POLR3C, FASN, PGD, AHR, ALDH7A1, MMP16, PARP10, HERC6, IGFBP3, SLC48A1, ACOX3, ME1, CYP1A1, GCLC, ALCAM, TKT, KDM3B, ALPK2, MGST2, ABCB8, PTP4A2, SOX2, CAPN10, OAS1, CCS, MGST3, DFFA, B4GALNT1, KEAP1, TXNRD1

Column: 40170_2023_304_MOESM1_ESM.xlsx-Blad1-Associated_Gene_Name
Genes (110): G6PD, MYH10, DFFA, ABCG2, AHR, GPX4, SH3PXD2A, IDH1, PDCD4, B4GALNT1, POP4, CAMKK1, PDPK1, TALDO1, EDC3, PCM1, ABCC1, UBQLN1, SLC48A1, MGST3, ABCC3, GPX8, SLC3A2, ALCAM, GSTK1, SPSB1, AIFM2, ALDH7A1, SOX2, TBL1XR1, DHRS3, HERC6, COBLL1, CAPN10, RRBP1, TIA1, KDM3B, PGD, BDKRB2, TASOR, AKT1, PNISR, SOD2, CAT, IGFBP3, BLOC1S4, EPHX1, SOD1, POLR3C, PTGES, ACOXL, TMEM70, LRBA, SFMBT2, CYP1A1, MAP2, HNRNPU, NFE2L2, TSKU, WWOX, GLUD1, SCARB1, ALAS1, CCS, ALOX5, TFPI, TACC1, MMP16, IVNS1ABP, IL17RC, ALPK2, S100A9, SLC7A11, OAS1, PRDX1, PARP10, ASF1A, FDXR, FASN, ACOX1, GCLC, NQO1, ME1, SCD, ZDHHC18, PPFIBP2, ABCB8, CYP1B1, PTP4A2, PCYOX1, ADH5, CBR1, MGST2, GCLM, UPK3B, TXNRD1, PRRC2B, ATP6V0A4, RRAGD, UACA, MGST1, GSR, KEAP1, GOLT1B, ISG15, C2CD2, TKT, ACOX3, SLC66A1, PTPRK
